Paper: PMC10202654 (part 2 of 2)
Source: Rummagene, which extracts columns of genes from supplementary tables. Genes are given as human symbols even where the study used another organism, and not in the table's order.

Column: mmc3.xlsx-Sarcoma_markers-NERVE
Caption: MSCs, and this trend was further enhanced in p53Δ/Δ USTS (Figures 2L–2N and S1Q, **Table S2**)  Table S2. Gene sets used for GSEA
Genes (259): PDP2 RAB1A C12orf76 GALC POLG2 NPHP3 B4GALT6 COG8 MRPL44 SOX12 E2F5 DDR1 ATF7IP2 RNF157 RNF103-CHMP3 TUSC3 KLHL26 GTF2IRD1 ARPC4-TTLL3 ETV4 SYT14 CADM1 SART3 GCSH ANK3 GGT7 ACVR2B MCCC1 USP36 CNDP1 TMEM132A FKBP1B SPG7 BLMH MED13 BEAN1 MBTPS1 CNNM2 EMP2 OCIAD1 MSI1 SEMA4C PGS1 SUMF1 DHX40 MARVELD3 IL27RA SRP68 DDX5 GGCT KCNH6 BEX3 IST1 ZNF516 UNC119B RMDN3 ARNT2 SRSF2 QSOX2 MAP6D1 MKS1 PAQR6 CNNM4 ZNG1E DUSP11 CCDC154 HEXIM1 ANKRD10 FLVCR1 CYFIP1 DNAH1 C5orf15 SRSF1 STK11IP FBXL19 GNG7 MKRN2OS LDLRAD3 ZNF19 QDPR FMNL3 DHRS7 SDF2 KCTD1 DRC4 DNAJC18 FAM20C ARFGAP2 SLC12A4 LAMB1 MED24 TANC2 DTNB CELSR1 PGBD4 P2RX4 P4HTM ARSL DNAI7 CSNK2A1 PIP4K2C PHF21A CDK3 PTCD3 SEC11A HNRNPC UQCC6 ATAD1 TYRO3 EID2 UBE2N BEX4 DDX42 CSNK2A2 BRI3BP TGDS POLR2C SELENOI HNRNPDL DIABLO FBXO21 RNF145 DENR ARL1 RANBP17 TRPV6 ST3GAL6 CHD4 TMEM17 MAPK8IP3 RSRC2 C10orf95 MCF2L2 CERS5 SERTAD2 SRSF7 PAPOLG CSTPP1 EVA1A HELB ACVR1B IP6K2 HEATR6 C16orf46 ARHGEF26 TCEAL8 NUDT9 ARGLU1 KIAA0232 EMC10 FAM170A RAB40B IL17RB CSTF3 TRNT1 ZNF638 EIF2AK3 UBASH3B HOMER2 CLMN IL1RAP ZNF497 FAM171A1 C3orf62 HNRNPA3 CAPRIN2 PTPRS PKP2 HHAT FAM184B EPHA2 CHD1 LTBP3 FBXO22 KIFBP LARP1 PRKAR1A DUSP16 GPHRB SLC5A3 ENOPH1 TMED6 ENDOV PRKAB1 HSBP1 SMIM15 HNRNPH2 PGAP4 UGGT2 SRSF9 SPPL3 NCK2 HEXIM2 TM9SF2 PRKAR1B FUBP3 ARMCX2 TTLL4 PTPN9 CCDC40 LPAR2 STAMBP POGLUT1 CMC2 PARP11 SNRNP27 CLSTN3 NDRG4 FAM193A ABHD13 UTP20 KRR1 PARP8 IFNAR2 CBARP ERBB2 ARB2A POFUT4 LCAT CCDC122 RBM6 TSPAN11 TERF2IP NOL11 CCDC181 JAGN1 SCRIB DIP2B GFM2 HSDL1 TMEM231 EIF1B CEP95 SNRPN SEC31B MPHOSPH10 ZCCHC9 DLK2 PERP NDUFB5 GABARAPL2 SLC23A2 TMEM67 INHBC PCDH9 VSIG10 C12orf43 NRSN2 SLC39A4 C2orf42 CFAP298-TCP10L ABHD14A-ACY1 TGIF2-RAB5IF PDE6C UXS1 HSD17B12 UTP3 BDH2 KCTD2

Column: mmc3.xlsx-Sarcoma_markers-SYN
Caption: MSCs, and this trend was further enhanced in p53Δ/Δ USTS (Figures 2L–2N and S1Q, **Table S2**)  Table S2. Gene sets used for GSEA
Genes (275): TMEM175 MTERF2 RIC3 CASZ1 NFATC4 RGL2 SMIM10L2A LETMD1 BRF1 IRF2BP1 ARHGAP39 CFAP20 SPRYD4 PPFIA3 CDADC1 SYNGR1 ZNF667 EFNB3 KBTBD6 TLE1 C11orf71 ASB1 BLMH PNKP NDUFA10 SLC39A5 ATG4B PHF21B PEX5 EBPL TMEM216 C12orf43 RBMX CACNA1H PTPRS HADHA TTC36 WTIP ATP6V1B1 CTDSP1 SLC60A1 FAM24B SEMA4F SLC25A12 CNNM2 ATAT1 CAMLG ATP5F1A RARG SIRT3 H1-0 TMEM25 VANGL2 TMEM117 TSLIG3C TDRD3 TTC23 DNAH14 RETREG2 PTGR2 HIBCH DBP SPATA7 NDUFAF7 ANKRD7 LRRC28 GET1 PIP4K2B NAB2 BMP7 UBTF SULT4A1 ZBTB22 FBXL2 CBX8 MTG1 ANKMY1 THAP4 CTSF PGAP3 IRX5 ZNF346 OBSL1 MACROH2A2 RABL2A PNPLA7 ASAH2B IRAK1BP1 EEF1AKMT1 CCDC181 ZER1 SLC2A4RG NSMF CIRBP ACBD6 ZC4H2 BORCS7 AKTIP ZNF133 TMED4 RSAD1 DNAI7 ABHD1 ZFTA KMT5C TRIM13 TXNL1 PRRT1 RPL22 KPNA5 ZKSCAN2 DYNC2LI1 TRAPPC12 NOTCH1 COX15 MZF1 GNRHR RXRA NHLRC4 IDH3B SMIM26 ADAMTS13 GPR162 DLG4 FAHD2B MRPL43 DNMT3A CBX4 LYRM9 CDKL3 ZNF606 ATG9A DIS3L2 ING5 EFNA1 PLA2G6 CACFD1 POLR1D NACA ZNF785 GTF2IRD2B UPF3A CRIPT POLN KLHL29 STK33 CCNB1IP1 MTERF4 NDUFC1 TMEM59L POLL SUMO2 PLEKHH3 RBMX2 KCND3 PJVK FGFRL1 SEPHS1 LTA4H BRSK1 CACNA1G ZNF678 MDFI TIGD1 ESD ZNF467 ZCRB1 TCEAL4 MEX3A ARHGEF4 TMEM18 TMUB2 MORN4 CA11 RBFOX3 DNASE1 CCDC125 NPRL3 ZNF692 ZNF512 NFU1 ACTR3B ZNF341 C20orf96 GALT SMIM8 VARS2 HMGN1 TRAF4 CRTC1 FCSK GABBR1 KHDRBS1 ZNF420 NEK8 HEMK2 THUMPD2 DGLUCY TUSC3 ZMYND12 GTF2F2 CCDC102A ITM2C TMEM9 RAB40B SUOX GATC SCD5 PPP1R13B SLC25A3 PCDHB1 GTF2IRD2 MTA3 SPPL3 TBC1D17 TRO ZNG1F IFT88 TRIM41 CHST10 ZNF605 RTKN DRC4 ZNF32 ATF7IP2 PRRT2 ABI2 FKBP10 HIF1AN C12orf76 ZNF84 CERS5 DPH7 TRIM45 LUC7L ZNF607 MAMDC4 ZNF732 PRKAB1 SIRT5 TMEM102 SNRNP70 SMARCD3 OCA2 ZNF554 ALDH5A1 ABCA2 USP40 DDX51 IGSF8 ACADVL DMWD PNMA8A C14orf93 PPP1CC ZNF835 UBE2D4 DTX3 IRF2BP2 PURG RNF212 RAB39B GDI1 BDH2 ADGRA3 TCEAL8 C18orf21 MED28 PRDX2 KLHL17 MDH1B PNMA3 NTN5 C2CD4C PTRH1

Column: mmc3.xlsx-Cluster_markers-CLUSTER0; mmc8.xlsx-cluster0_markers-Unnamed_0
Caption: MSCs, and this trend was further enhanced in p53Δ/Δ USTS (Figures 2L–2N and S1Q, **Table S2**)  Table S2. Gene sets used for GSEA
Genes (172): CCDC80 LRP3 TSPAN14 NTN4 TP53I11 RBP7 ZCCHC24 VEGFD DOCK9 NPR1 PHACTR2 CNOT12 HS6ST1 SNX9 ZFP36L2 KCNMA1 CAPG XPNPEP2 TNXB ABCA9 CDC42EP2 TNC INSR ABCA8 BTNL9 SLC16A3 TMTC1 RAMP2 PALM PLAC9 IFNGR1 GRK5 MFAP5 TNS2 SCARA5 FLT1 GAS7 FZD4 STS IDH2 STOM HSPA12B SASH1 ADD3 FYN AIF1L GALNT16 NOTCH4 HIC1 GPRC5B BCL6B GPX3 UAP1 DAB2 TNFAIP2 DDAH2 TEK FGD5 PODXL PLA2G2A DLC1 SMIM14 ADGRG2 VWF CREB5 PROCR CD36 ASAP3 ACVRL1 DIPK2B DEPP1 CLEC14A DLL4 CALHM2 ZNF423 MMRN2 PCDH12 DENND2A TRIP10 PLEKHG1 IGFBP3 TMEM100 SHISA6 WNT2B STEAP4 CHST7 ZNF436 TPI1 PHLDB1 PDGFD SLC27A3 EMILIN2 CFD MAFK RAB3IL1 ACKR3 GPIHBP1 MAP3K3 FBLN2 PXN SPTBN1 ROBO4 FBN1 CDH5 KLF9 NCS1 C17orf58 ECE1 LAMA4 ZFP36 TXNIP SMURF2 PDGFRB STK32B MEDAG VAT1 PMP22 SAMD4B DPYSL2 TBC1D16 EFHD1 RPS6KA2 S1PR1 STEAP3 AFAP1L1 ITGA9 GREM1 AKAP12 EPB41L3 NDST1 CD248 KLF4 SMAD3 CD34 CORO2B ADAMTSL4 DCN SELENOP ABLIM1 LRRN4CL ADGRF5 CYP4B1 ADGRD1 EBF2 KDR ELN TGFBR2 TGFBR3 KIF26B CYGB CLEC3B TFPI CD55 RHOU EFNB1 HDAC7 DBN1 GRB10 PLPP3 SPRY1 THBD ADAMTS5 NRP2 NCOA7 S1PR2 EBF1 NHSL1 CD93 APOLD1 ABCA6 LYVE1 FSTL1

Column: mmc3.xlsx-Cluster_markers-CLUSTER1; mmc8.xlsx-cluster1_markers-Unnamed_0
Caption: MSCs, and this trend was further enhanced in p53Δ/Δ USTS (Figures 2L–2N and S1Q, **Table S2**)  Table S2. Gene sets used for GSEA
Genes (103): TMEM119 TXNIP GRK5 COL6A1 OSTC AEBP1 THBS2 SPARC MICAL2 PLXDC2 EPHA3 ABLIM1 GALNT16 AIF1L SFRP4 POSTN RAB31 HMCN1 DUOX2 COL1A2 C1QTNF3 TNFAIP2 BTG2 MRC2 ALDH1A3 COL10A1 RGS3 HTRA1 RUNX2 THSD4 LUM BGN TPST2 COL3A1 MGLL TMEM45A GJA1 ANTXR1 CD99 TGFBI ARL4C ITGB5 MMP13 AOX1 MMP14 COL6A3 KIAA1671 NT5DC2 SCARF2 P3H1 STAT6 CBX7 ZNF469 SLC7A8 NBL1 COL8A2 SLC39A7 COL5A1 ABCA9 RNF144A TDO2 COL5A2 TRIM69 MAN1C1 COL27A1 CYFIP2 CDH11 ADGRD1 ASPN PDPN OLFML2B MAFB SERPINH1 TACC2 LRRC15 COL1A1 P4HA3 SPTAN1 IL6ST CRIM1 ENAH TNS2 CDC42EP4 GXYLT2 IBSP ITGAV PYCR1 SERINC5 COL16A1 ADAM12 MMP11 PMEPA1 CEMIP COL12A1 NXN SRSF5 MFAP2 CCN4 PTPRD RCN3 PODNL1 KIAA1217 COL6A2

Column: mmc3.xlsx-Cluster_markers-CLUSTER2; mmc8.xlsx-cluster2_markers-Unnamed_0
Caption: MSCs, and this trend was further enhanced in p53Δ/Δ USTS (Figures 2L–2N and S1Q, **Table S2**)  Table S2. Gene sets used for GSEA
Genes (100): VEGFC MT1E CGNL1 DCHS1 NFIA SEMA7A NPR1 IGFBP7 CCDC86 CLNS1A ITPKB MCFD2 RASD1 ABLIM1 MGP FOSL1 DACT3 PARM1 BCAR3 RAN NTRK2 LDHA MET ZNF704 FNDC1 ZNF423 TMEM158 NIBAN2 RIN1 TNMD TNFRSF12A PABPC4 TCF7L1 CCDC3 LRRC59 LMOD1 PKM TSPAN5 SLC27A3 PRKCA EPHX1 FGD5 RAB11FIP5 ECM2 S100A2 STIP1 RASL11B GPC4 PLXNA4 TUBA1C ANKRD28 TFPI2 SCN4B CCDC85B CCT5 PPP1R14B ANXA2 CD34 DRAP1 CLSTN3 IGF2BP2 RANGAP1 ENO1 PGK1 ITIH5 GPR176 ISYNA1 HMGA2 HMGA1 ITGA3 SART1 CCT4 NDRG2 ERO1A PLAUR DAB2IP TSPAN18 SMOC2 FGFR2 FKBP4 ITGA9 DPP9 SF3B2 HSPA12B PALM SERPINE1 SPARCL1 RGMA PBXIP1 IL17RD FZD4 CCT7 FAXDC2 NFIB PBX1 HK2 CD44 LIMCH1 SH3BGRL SERPINB7

Column: mmc3.xlsx-Cluster_markers-CLUSTER3; mmc8.xlsx-cluster3_markers-Unnamed_0
Caption: MSCs, and this trend was further enhanced in p53Δ/Δ USTS (Figures 2L–2N and S1Q, **Table S2**)  Table S2. Gene sets used for GSEA
Genes (334): NPL CD74 STAT5A GBP5 SAMHD1 SERPINA1 STAT2 CCDC88B CD86 SIPA1 NR1H3 TBC1D10C CYBB CCR5 CD6 CCL4 RASSF4 IFI27 HLA-C TMC8 IL18BP FOLR2 MX1 GMIP LYN SECTM1 GPSM3 MYO1F PTPRC CASP4 C1QA CD53 FGL2 IDO1 CD79A JCHAIN MS4A6A CXCL10 IRF8 PRKCB TRIM22 VAMP5 IL2RG CD3E GRN TSPAN33 TRAF3IP3 HLA-DRB1 IL7R CD52 PIK3AP1 HLA-DPB1 BIN2 B2M TNFRSF14 FCER1G TAPBP CSF2RB GZMK DOCK2 CST7 LCP1 ARRB2 GBP2 ARHGAP9 IFI35 NINJ1 SEMA4A LILRB2 CTSW TRIM14 PLA2G15 TYROBP HCK APOBEC3C BST2 CTSH PTPN6 PPA1 CASP1 ARHGAP30 LIMD2 STK10 ZAP70 PSME2 AIF1 CR2 RHOG SLA SNX20 PARVG GM2A OAS2 CSF1R OAS1 ACP2 ACAP1 WDFY4 OASL MS4A4A PARP12 TAP2 SERPING1 PTPRJ TIMD4 HCST SASH3 HLA-DMB CALHM6 IFI6 CST3 SCAMP2 MZB1 SELPLG WAS NAGK CD8A JAK3 C1orf162 GZMA PSMB9 C1QB APOE LAPTM5 GIMAP6 CD48 HLA-F SPI1 IL18 PTK2B PSME1 WARS1 IL4I1 IRF1 CTSS HLA-DMA RBFOX2 TIGIT CD37 DTX3L PSD4 KLHDC7B C1QC AKNA GSTK1 HLA-DPA1 EPSTI1 TAP1 SEPTIN1 CD72 FCMR CPVL SAMD9L PARP9 HLA-DOA TMC6 GBP4 IFITM1 CD79B ADAP2 RCSD1 CCL5 CYBC1 CXCL9 LYZ EVI2B DEF6 MS4A1 GGTA1 DENND1C IGLL5 PTPN7 CMKLR1 PLEK NKG7 CXCL13 CTSZ GRK2 LAG3 IL16 TNFRSF1B FCN1 IL15RA JAML DOK2 SLAMF7 CCL19 ITGAX CD2 SLC15A3 MYO1G HLA-DQA1 CD4 NCKAP1L SLCO2B1 CORO1A IKZF1 PARP14 IL10RA IKZF3 CTSC INPP5D MPEG1 UBE2L6 ITGAL BTN3A2 PLA2G2D HCLS1 CD38 NFKB2 GMFG ISG15 NECAP2 FERMT3 IGSF6 LCP2 SIGLEC1 HLA-DQB2 COTL1 RNASE6 DRAM1 RASSF5 SYNGR2 KCNAB2 RNASET2 APOC1 SPN SELL PIM2 SEMA4D CXCL11 LST1 APOL6 IFIT3 PTAFR FMNL1 VSIR TRAF1 CNDP2 IL32 ARHGDIB CSK FGD3 IL2RB BIRC3 ISG20 STAT1 HLA-DRB5 LILRB4 LAP3 ADA2 PLEKHO2 RASAL3 SYK PIK3CD SLC7A7 LTB APOL3 HLA-A CD163 APOL2 ARHGAP45 PLAAT4 APBB1IP SLAMF8 TYMP ARHGAP25 HLA-E ARPC1B HLA-B PSMB8 TMEM176B AOAH SMAP2 CYTH4 RAC2 CD3D CD27 APOL1 GIMAP4 CYBA LAIR1 ARHGAP4 CD40 LGALS9 ADAMDEC1 GIMAP7 ADGRA3 ITGB2 SQOR GSDMD LCK MAP4K1 PLCB2 PARP10 UCP2 C3AR1 CIITA RENBP SRGN DGKZ C2 PRF1 VAV1 CLEC10A RELB THEMIS2 TNFSF13B UBA7 FUCA1 ABI3 RNF213 SPOCK2 CYTH1 DOCK8 HLA-DQB1 APOBEC3G STAC3 ATP2A3 VAMP8 DENND2D IRF7 CD14 HAVCR2 PSAP CARD11 NCF4 RPS6KA1 PSMB10 POU2AF1 FYB1 UNC13D HLA-DRA UNC93B1

Column: mmc3.xlsx-Cluster_markers-CLUSTER4; mmc8.xlsx-cluster4_markers-Unnamed_0
Caption: MSCs, and this trend was further enhanced in p53Δ/Δ USTS (Figures 2L–2N and S1Q, **Table S2**)  Table S2. Gene sets used for GSEA
Genes (592): AKAP6 TMEM179 LARGE1 MAMDC2 KCNMB1 DAB2 UGDH PHC3 IRF6 REEP2 HIC1 ITPR1 ITGA8 MAPK4 PPP1R14B ALDH1B1 PTBP2 EOGT HSPA2 SEMA4B EPPK1 PLN MMP2 LAMB2 TSKU PDE4D MDFIC CALD1 SPOP PPP2R5A RBPMS BCL2L2 TTLL7 SETBP1 PHLDB2 TENT5B LAMA5 EBF3 TWSG1 SUMO3 SLC38A1 PLPP1 CAVIN2 HSD17B6 MYADM NFASC RPE65 SERP1 SYNPO GARS1 TP53INP2 ACTA1 COPZ1 TPPP GALNT17 CAP2 COL4A6 MCAM IGF1R EPAS1 PROM1 EIF5A RUNX2 AKAP1 PPM1L PPA1 GLMP ASAP3 GNA11 KIAA1191 ADD3 RASSF3 PPP1CB OSTC SOCS2 SLMAP SRM SELENOF ETV5 FAM184A ROCK2 SPTSSA UNC5B DPYSL3 REEP1 RYR2 DEGS1 SBSPON KALRN FAM177A1 ARHGEF25 PPP1R9B FYCO1 HMGA1 PRELP ITGA7 SLC25A23 MFGE8 NCS1 PLXNB1 TSPOAP1 MOAP1 TXN2 CYFIP2 RNF38 FMNL1 CTDNEP1 PI15 POPDC2 FHL1 FNBP1 SGCA PLIN4 LAMA3 RUSC2 PLCB4 SLC25A4 SMTN KLHL13 VPS13A CIPC ARPP19 EFHD2 GIPC3 IFNGR2 ARHGEF37 CYB561 PCDH7 PDLIM3 LIMD2 EVA1B SSR4 GNAO1 STAT5B LONRF2 SHROOM3 CFL2 C11orf96 ACTC1 KCTD15 A2M RAP1A AR MRC2 TPM1 NACC2 TMOD1 SEPTIN10 P2RX1 DTNA TOM1L2 COLEC12 FEM1B SYNM GABBR2 NIPAL4 CSPG4 CREB3L1 SOD3 TPM2 NXPH3 IGSF9B SPEG ARHGEF10L DAB2IP SLC8A1 PHKA1 KDELR1 SAR1A MBNL2 LYPLA2 ACTN1 SPARCL1 RBM24 ILK SORT1 SVIL HADH DAAM1 PYGB TOR1AIP1 HSPA4L SMARCD2 CHURC1 AKT3 ISOC1 LDAF1 PDGFRA AUP1 SRPRB OSBPL10 HIPK3 CHRDL2 TCEAL2 LPP CLMP ANXA6 DIXDC1 SRPX2 RPN2 ADCY5 CBX7 FBXO32 FLNA C3orf70 CDC42EP3 SLC1A5 ARHGEF9 MYOCD HM13 YIF1B FGF13 ENDOD1 RALA CSK TLN1 PJA2 MPP7 LYNX1 C5orf15 STARD9 NIBAN1 STK38L SURF4 KANK1 ATL3 BAG2 FBXL22 ALCAM COL4A2 NAV2 P3H4 KCNE4 PGM5 NME1 TOM1 COBLL1 ACTG2 PDE3A KCNH2 C5orf24 RPTOR ASB2 DMD YWHAH CRYAB METRNL SEMA7A TRAF5 FOXN3 CSRP1 CMTM3 PDZRN3 RUNX1 SNTA1 MT-ND6 EHBP1L1 SORBS1 ARHGEF17 NPTN ITGA1 CKB LBR RNF112 CD9 VCL PARM1 PAWR MSRB1 SH3BGRL3 RAB15 PCMTD1 JPH2 ZNF219 PLA2G15 CDH1 CNDP2 EFTUD2 FHOD3 PSMG3 DENND2B NCKAP1 FRY RASL11A MXRA5 IFFO2 CCDC50 SCRG1 SSR2 SLC24A3 RAB23 APH1A GPD1L GYG1 ALDH3A2 FAM20A CDK18 PRUNE2 GNAZ AMOTL1 HOMER3 PDE1C PCSK7 SSR3 SNX8 HEPH MRTO4 P4HA1 RIN1 TMEM47 MINDY2 PKD1 AKAP5 NEURL1B CX3CL1 PBX1 MFAP2 NPNT CDS2 NT5DC3 PALLD KLHL42 SLC25A39 CELSR2 ENO2 MAP4 MAN1B1 GOLM1 RRBP1 DES IL17B MXRA8 MYH11 PPP1R12B TCEAL1 SSU72 GJC1 HEY2 RCN3 TXNDC12 ACTA2 PAPSS2 TSPAN2 ILRUN DDOST SYNE2 CSRP2 CCDC9B AMIGO2 CALM1 TACC1 TP73 SEC61B INKA2 AKR1B1 TCEAL3 WDR81 NRXN3 WFDC2 MYLK SETMAR MAGI1 RNF19A TINAGL1 SIRPA PHYHIP DMAC2L FILIP1 KCNMA1 IRAG1 CLTA GFPT2 PDIA4 FERMT2 DSTN FHL5 JDP2 MYDGF TBC1D1 LMO1 SRC RAPGEF5 CPEB4 HMCN2 CASQ2 GPR21 SH3KBP1 ADAM19 PRPS2 PDE5A MPDU1 RPLP0 SNAI2 FZD6 THSD4 COL4A5 SIX2 WFDC1 SIX1 SEC61A1 LRIG1 MAOB ATP8B1 PGD RGS5 COXFA4 SUN2 TCEAL4 FLOT2 MYL9 CNPY3 CRTC3 HAND2 RIMS3 MACF1 RBM38 AGTRAP PDLIM7 EGLN3 TANC1 SIRAL2 MFSD1 PDLIM5 GNAL FAT3 RPS2 JPT1 ALDH18A1 DCTD SLC47A1 ERGIC1 ADH5 TGFB1I1 YIPF3 SGMS2 HSPB7 MICALL1 ALPK3 SH3BGRL KANK2 YAP1 FAM53C PTPRF HSPB8 TPD52L1 OAF SEPTIN3 ANPEP ANXA2 DUSP3 PLEKHG3 LDOC1 TANC2 FILIP1L PYCR1 S1PR2 OS9 MEF2A TAGLN MT-ND5 SSR1 SPECC1 TTYH3 NECAB1 AOPEP SERTM2 BARD1 CAMK2G CLIC4 PRKAA2 PPP1R3B TACC2 CACNA1C AMPD2 CKAP4 OXCT1 ATP6AP1 LIMK1 VLDLR ESYT2 SLC52A2 NEXN PRKAB2 DGKG PTGES ENTPD1 PCP4 SCRN1 ROCK1 ACTG1 MAP1B SGIP1 RNF150 HSPG2 MICAL1 RNF144A TNS1 FAM13B MYEF2 LMOD1 RAMP1 PPP1R14A MBNL1 TEAD3 ACTN4 FBXO30 IDH2 PBXIP1 PLXNA4 ZDHHC9 DMPK ADAM22 FBLIM1 WDR46 TMSB10 ARPC3 SLC20A2 TPM3 MAPKBP1 CNN1 ZBTB40 RIMKLB B4GALNT1 MARCKS C1QL1 SORBS2 EFNB1 DIP2C RASL12 WDR1 NECAP2 PHLDA1 LRP1 GLS TMEM245 GPATCH2L RAB27A RNF149 ACP2 SERPINF1 EPHB2 DNAJB5 GRIK5 ARHGDIA MAP3K20 MAD1L1 ACOT2 RAB9B KLHL23 MYOM1 SRF PPP1R12A MSRB3 ARHGAP1 EDNRB CDK6 ASB5 LPAR1 RHBDD2 PRKAG2 LANCL1 YWHAE SYNPO2 APBB1 PCOLCE TIMM13 DACT3 ST6GAL1 PGLS DAG1 UNC45A LIMS2 MICAL3 GPR161 FAXDC2 ATP2B4 TBC1D16 FAM168B CTPS1 PPP1R3C GLUD1 S100A10 MYL6 CLIC1 RASD2 RPS12 P3H1 FSCN1 MANBAL CLEC2B EMP1 AOC3

Column: mmc3.xlsx-Cluster_markers-CLUSTER5; mmc8.xlsx-cluster5_markers-Unnamed_0
Caption: MSCs, and this trend was further enhanced in p53Δ/Δ USTS (Figures 2L–2N and S1Q, **Table S2**)  Table S2. Gene sets used for GSEA
Genes (442): AIF1 CSF1 LCP1 CYBB SMARCE1 DOCK2 GPRC5C HCK PLEKHO2 EBPL YWHAH COL13A1 ANXA1 APBB1IP DPP9 EFNB3 RBFOX3 ADAMTSL2 IFI27 NDRG2 COL2A1 AUTS2 CD4 PTPRC DTX3L HNRNPA1 STAB1 COL9A1 CRABP1 NPTX2 C1QC PRKAR2B TNNI3 HEG1 TBX1 TGFB1 LGALS9 PHF21A ZNF512 MBP ECM1 CACNA2D2 HMGN3 MED15 CBX4 NPC1 ZCCHC3 TMED5 CDON CAVIN3 ADGRB1 GSTA4 SCN2B VEGFC PEA15 DRC11 TUSC3 PWWP3A GABBR1 IL4R COL9A2 SMARCD3 ZNF608 C2 GLT8D2 PDE9A CSAD TLE1 EFNA3 FCGR2A PTP4A2 ARRB2 THEMIS2 PNMA3 IFI16 KLHL29 B4GALNT4 ACSL4 CD53 RAP1A PEG3 RCOR2 ZNF467 CD163 CILP2 PEX5 SHC2 TNFRSF1B GFRA2 TMEM98 DLG4 GNG5 ACTB SNRPN CDH22 SELPLG BMP5 BMAL2 SCUBE1 SIGLEC1 SDK2 RTN4R CMPK1 SPI1 CAV1 BMP7 SOX9 CD209 COL9A3 ATXN7L3B MEOX1 NFATC4 CIRBP PDZD4 MYL6B KDM5B HLA-C PRAME WDR1 PIGC TYROBP SEMA6A MAFA CDO1 CTSB RAB32 CRLF1 SLC37A2 CHODL ABTB3 IL10RA SMS PRPH VANGL2 RCBTB2 CTSZ NCAM1 GRIN2C CSF1R SLCO2B1 ARHGAP30 CRTAC1 ASTN2 GLIPR2 CYTH4 PLEK PIP4K2B GPSM3 LYZ CDKN1C ECEL1 MPEG1 ZIC2 SORCS2 PTPRU RARG HLF TUBB6 CACNA1H CHAD DLX1 TLE3 CFDP1 SHISA2 NSG1 SOHLH1 ZFTA NCKAP1L MSI2 BARX1 BOK OSMR SUCO CHST10 SMARCA1 TGFB2 ITGA5 INPP5D LGR6 CTSC CADM1 CTDSP1 PLAUR DTX3 MS4A7 LDLRAD4 KIF26A CDC42EP5 ADAMTS17 CNPY4 VGLL3 SPG7 TRO TNRC6C GRM4 BARX2 WARS1 SMAP2 WIF1 FOSL2 TSPYL5 DNMT3A CTSL BAIAP3 HNRNPA0 POLE3 RAP2B CBX8 SCX SOX12 SRGN NYNRIN SFRP5 CACNA1G OLFM1 PLEKHB2 SEPHS1 PCDHB14 MDFI PXN CCNB1IP1 EHD2 ZNF692 CNTFR AJAP1 SLC15A3 MSR1 PODXL2 PLAU RBMX FCGR3A GPNMB COL4A5 WNK2 MYO1F B2M NTNG2 PDE4A GPRASP2 COL23A1 NXPH4 RNF212 CD37 EDN3 SOSTDC1 OBSCN TCF7L1 TGM2 C1QB GLI1 CBX2 CYP26B1 S100A16 LRP5 ABI2 PCGF2 NOTUM GPR162 FBXO2 SALL2 IFRD1 HLA-B VAMP3 TAGLN2 RHPN1 ADGRA3 FZD10 SLAMF8 MS4A6A APOL1 MSLN JPH4 THRA LMX1B LETMD1 ZEB2 DIPK1B SIX4 TAFA5 VSIG4 ATP1B2 GBP1 C2CD4C NPM3 SAMD11 APOL6 AP1B1 MAGEA4 NDUFA10 COMT SRGAP3 FTL UPP1 NKAIN4 EPOP FKBP10 ITM2C ATP1B3 KIF1A FTH1 NDN CCDC102A TSPAN9 CTSA NKD2 PBX2 ADGRB2 TPM4 FERMT3 CYS1 CUL7 RASL11B KAZALD1 BAIAP2 TENM4 FCER1G ELFN2 COL25A1 FLII LGMN MS4A4A LRRC4B PPP1R1B CUX2 PPP1R18 RFLNA CD74 GOLGA8A NET1 MICALL1 CMKLR1 AGAP2 LRRN2 EPHA4 MTA3 EPAS1 PAX7 GPC4 EEIG1 DRAM1 LAIR1 BCL2 IL17RD TIA1 TMEM38A IGSF8 AFF3 TRPS1 CHST8 KAT2A FGFR3 MRC1 PPFIA3 ESPN MEX3A CPAMD8 TMEM132A PLSCR1 LCP2 PLEKHH3 CA11 LILRB4 CD14 PSMB9 ERBB2 IL2RG PRKAR1B KIAA1549 GRIK3 PHLDB2 TMEM59L TMEM132C LINGO1 LUC7L3 MYH9 NPW GAS2 ANXA5 CLIC4 UBTF KCNQ2 RGL2 YWHAB NOS1 DMKN CTSS HLA-DRA IGFBP2 MEGF6 COL11A2 HCLS1 EPHB3 ADGRL1 SIX1 HLA-DMB GBP2 EEF1A2 NELL1 MED28 SOX8 DLK1 ISYNA1 COLGALT1 UCP2 FGFRL1 RTKN CAP1 TGIF2 FOXP4 ZNF185 PLTP COL26A1 SMIM3 STUM SMO STK25 PNMA8A TMSB4X TMEM9 LAPTM5 GSDME BEX3 ITGB2 APOL3 OSTM1 C1QA OBSL1 FAAH GALNT9 CCND2 FOLR2 SYNGR1 TCF7L2 MACROH2A2 JARID2 NFIA SERTAD4 TPP1 NAB2 CORO1C LSP1 ALX4
